Gene lists read by software from the paper's tables and supplementary files (Rummagene). Names were converted to human gene symbols, whatever the organism studied; row order is not kept.

Genes (5): IL22, IL1B, IL10, IL17A, IL6
Column: IJEM-26-348.nxml--Unnamed_0
Caption: As shown in **Table 3**  Pearson’s correlation between biological parametersIL-1IL-6IL-8IL-17IL-22IL-23TNFαIL-10

Paper: PMC9519839
